Paper: PMC9869969
Gene lists read by software from the paper's tables and supplementary files (Rummagene). Names were converted to human gene symbols, whatever the organism studied; row order is not kept.

Column: jciinsight-7-156087-s060.xlsx-786O-Hugo_Symbol
Caption: Supplemental data set 3
Genes (402): ABCB10 ABCG8 ABRAXAS2 ACAP2 ACSM5 ACTR3C ADAMTS16 ADAMTS20 ADRA2B AHNAK2 AKAP8 AKAP9 ALG9 ALOX12B AMY2B ANK3 ANKRD11 ANKRD12 ANKRD2 ANKRD36B AOC1 APOB APOLD1 AQR AR ARHGAP10 ARHGEF26 ARHGEF4 ARL9 ARMC9 ASB18 ASCL1 ASCL5 ATAD3A ATM ATOSA ATRN ATXN1 ATXN2 B3GNT7 BBS10 BECN2 BOD1L1 BORCS8 BPTF BRAT1 BRME1 BRS3 BTN2A1 C1orf94 C2orf92 C7orf25 CABCOCO1 CACNA1F CC2D2A CCDC137 CCDC138 CCDC180 CCDC66 CCDC92B CD8B2 CELSR2 CEP126 CFAP251 CFLAR CHERP CHIA CHLSN CIC CKAP2 CKAP5 CLCNKB CMYA5 CNBD1 CNR2 CNTN1 CNTRL COCH COG3 COL4A6 CPED1 CPN2 CRMP1 CRX CTC1 CTDSPL CUL7 DDIAS DENND4B DEUP1 DHX33 DLC1 DNAH11 DNAI3 DNHD1 DPP6 DUSP5 DUXB EFCAB8 ENTREP2 EP400 EPHB2 ERICH2 ERLIN1 EVC2 EVPL EXOC6 EXPH5 FAM171B FAM20C FAM47A FAM90A1 FARSB FBRS FBXO3 FCGBP FDFT1 FGF5 FGG FLT1 FMNL1 FMNL2 FOXO3B FREM2 FRMPD4 FRRS1L FSIP2 GAL3ST1 GFAP GFM1 GFUS GLDN GLIS1 GOLGA6L2 GOLGA6L7 GRM1 H2BC12L HEBP2 HEXIM2 HHIPL1 HLA-DQA1 HOXB1 HRCT1 HS3ST6 HTR3D HYDIN ICA1 IL16 INAFM1 INHA IQGAP1 ISG20 ITGB1 IZUMO1 JSRP1 KCNJ16 KDM6B KIF23 KIF26B KIR2DS1 KLHL33 KLHL38 KMT2C KRT2 KRT4 KRTAP10-1 KRTAP5-7 KRTAP9-1 KRTAP9-9 LAMA4 LBHD2 LCE1B LDHC LFNG LIG4 LILRB1 LRP2 LRRK2 LRRN4CL LSG1 LYSMD4 MADCAM1 MAGEA4 MALRD1 MAN2B1 MAP10 MARVELD3 MDM2 MDN1 MFF MGAM MICAL1 MICAL2 MIDN MMAB MN1 MOBP MPP2 MTO1 MTR MUC16 MUC3A MUC4 MUC6 MXRA5 MYG1 MYMX MYO3B MYO6 MYO7A NALCN NANOGP8 NAV1 NBPF19 NCK1 NCKAP5L NCOR2 NHSL1 NHSL3 NKX1-1 NLRC4 NLRP13 NLRP6 NLRP8 NME8 NMRAL1 NOL6 NOP9 NOTCH3 NPB NPIPB15 NUBP2 NUGGC NUP214 NUP98 NUSAP1 OBSCN OR11G2 OR2AJ1 OR4C15 OR51M1 OR52B2 OR52E5 OR5B12 OR5M3 OR8D4 OSBP2 OTOF OTOP2 P4HTM PABPC3 PAGR1 PALM3 PARP10 PCDH7 PCDHB16 PCDHB2 PCDHB4 PCDHGB5 PCGF1 PDE5A PERCC1 PFKP PINK1 PKD1 PKD1L1 PLA2G4D PLA2G5 PLCL1 PLEKHH2 PLIN4 PLPBP POLE POLG POMT1 POU4F3 POU6F1 POU6F2 PPA2 PRAC2 PRDM15 PREX2 PSD3 PTEN PTGES3 PTGFRN PTPRG RAB11FIP5 RALGAPA2 RANBP3L RAPGEF2 RAPGEF4 RASSF9 RBMXL3 RERE RFXANK RGS6 RIF1 RIMS2 RMI1 RNF19B RNF212 RP1L1 RPL14 RRP12 RYR2 S1PR4 SAMTOR SARM1 SCAF4 SDR39U1 SEPSECS SGO2 SH3GL3 SHKBP1 SIRPB2 SKIDA1 SLAMF7 SLC12A6 SLC16A9 SLC29A3 SLC35G4 SLC6A17 SLC9C1 SNX16 SOAT2 SOCS2 SOD2 SOHLH1 SOX1 SPAG5 SPATA31F3 SPATA31H1 SPC24 SPDYE5 SPIB SPTBN5 SRI SSTR1 STK11IP STK39 STX19 SUPT20HL1 SUSD2 SZT2 TAF1B TAF3 TAFA2 TARBP1 TBC1D9 TCEAL1 TCF15 TCHH TELO2 TENT5A THAP12 TIAM1 TICRR TMEM179 TMEM69 TNN TP53 TPSB2 TRIM42 TRIM50 TRMT13 TRPV4 TRPV6 TSPO2 TSPYL1 TTC14 TTC7B TTN TXNDC2 UBE2Q1 UGT1A7 UGT2B28 UNC13A USP9X VCL VHL VPS33A VPS35 VSNL1 ZC3H11B ZC3H12D ZDBF2 ZDHHC20 ZFHX3 ZNF138 ZNF208 ZNF283 ZNF316 ZNF607 ZNF611 ZNF735 ZNF773 ZNF835 ZNF844 ZNF888 ZSCAN10 ZSCAN5A

Column: jciinsight-7-156087-s060.xlsx-CAKI2-Hugo_Symbol
Caption: Supplemental data set 3
Genes (371): ABCC3 ABCG2 ABHD8 ABL2 ABLIM1 ACP4 ACSL6 ACTR3C ADAM22 ADRA2B AFAP1L2 AHNAK2 AKAP1 AKAP6 AMER1 ANK1 ANK3 ANKEF1 ANKRD18B ANKRD30B ANPEP ANXA5 AOC1 AP3B2 AR ARAP2 ARHGEF25 ARHGEF26 ARHGEF4 ARL9 ARMC9 ASPN ATF7IP2 ATOH8 ATRX ATXN2 B3GALT1 BCAN BECN2 BICRA BOLL BTN2A1 C2orf92 CABCOCO1 CACNB2 CAPZA3 CC2D2B CCDC177 CCDC3 CCDC66 CCDC92 CD8B2 CDH16 CDH23 CDHR5 CEP20 CFAP251 CFAP44 CFAP74 CFTR CHAF1B CHIT1 CLCNKB CLGN CNNM4 CNR2 CNTLN COCH COG3 COL4A6 CPS1 CR1 CRMP1 CSMD1 CTC1 CUL7 CYS1 DCAF4L2 DCAF8L2 DDX17 DENND4B DIP2B DISP1 DLC1 DNA2 DNAAF2 DNAH10 DNAH11 DNAH17 DNAH7 DNHD1 DOCK3 DOCK9 DPF1 DPP6 DTD1 DUSP29 DUSP5 DUSP8 DYNC2H1 EAF2 EED EFCAB8 EHBP1 ELF1 ELMO1 ELOVL4 ENTREP2 EPHB6 ERICH2 FAM171B FAM186A FBLL1 FDFT1 FMNL1 FMNL2 FNDC3A FRRS1 FRRS1L FUBP1 FUT7 GAB2 GABRB2 GFUS GLIS1 GLRX3 GOLGA6L7 GPRIN2 GSTM5 GSTT4 H2BC21 HAVCR2 HMGCLL1 HMOX2 HOOK2 HPS4 HS3ST6 HYDIN IFI16 IFI44L IFT140 IL18RAP INPP5J IRX3 ISLR2 ITGB8 IVD IZUMO1 JADE2 KCNMA1 KCTD16 KDM3A KDM6B KEAP1 KLHL12 KLHL33 KLHL38 KLK2 KNDC1 KRT32 KRT4 KRTAP1-1 KRTAP10-1 KRTAP4-5 KRTAP9-1 KRTAP9-9 LAMA4 LCE1F LGI4 LRIG3 LRRC72 LURAP1L LYSET LYSMD4 MAGEB16 MAGED1 MALRD1 MED13 MFF MICAL1 MICAL2 MINDY4 MMD MN1 MPP2 MPRIP MROH2B MSH6 MSR1 MUC3A MUC4 MYG1 MYO3A MYO7B NAGLU NANOGP8 NAP1L2 NBPF19 NCOR2 NEK3 NIPBL NKX1-1 NLRC5 NLRP3 NLRP6 NME8 NMRAL1 NOP9 NPLOC4 NTN3 NUBP2 NWD1 OBSCN OPA1 OR10G4 OR2L5 OR51M1 OR52E5 OR5P2 OR6Q1 OR8D4 OR8S1 ORC3 PABPC3 PALLD PBRM1 PCBP2 PCBP4 PCDH15 PCDHA9 PCM1 PERCC1 PHF2 PHF3 PKD1 PLEC PLIN4 PLPBP PNPT1 POLR1F POMT1 POTEF POU1F1 POU6F1 POU6F2 PPP1CA PPP1R12A PRAC2 PRAM1 PRKD3 PRUNE2 PSD3 PSG11 PTEN PTGES3 PTGFRN PTPRB PVALEF RANBP3L RBBP8NL RBMXL1 RBMXL3 RBP2 RFLNA RICTOR RIMBP2 RND1 RNF111 RNF19B RNF212 RP1L1 RPL21 RRP12 RSPH6A RUNX3 SARM1 SBSN SCNN1A SCNN1B SDK1 SDR39U1 SEC31A SENP1 SERPINA1 SKIDA1 SLC25A10 SLC29A3 SLC41A1 SLC46A1 SLC4A11 SLC6A17 SLC9A9 SMAD3 SNTG1 SPATA31F3 SPATA31H1 SPDYE5 SPEN SPIB STK31 STX12 STXBP5L SULT1C4 SULT2B1 SUSD2 SYCP1 SZT2 TACR3 TADA2A TAF3 TAF4 TAF6L TANC1 TAS2R41 TBC1D14 TCF15 TCHH TCHP TFAP2D THBS4 TIPE3 TM6SF1 TM9SF4 TMCO4 TMEM179 TMTC3 TP53I11 TRIM50 TRIP12 TRMT13 TRPM6 TRPV6 TRRAP TSPYL1 TTN TXNDC2 TYW1 UGT1A7 UGT2B28 UGT2B4 UNCX VHL VIRMA VPS13C VPS33A WDR35 WDR81 YLPM1 YTHDC2 ZC3H11B ZKSCAN3 ZNF138 ZNF232 ZNF316 ZNF33A ZNF341 ZNF440 ZNF493 ZNF544 ZNF608 ZNF611 ZNF695 ZNF723 ZNF738 ZNF823 ZNF831 ZNF850 ZNF888 ZNF891 ZNF91 ZSCAN5A

Column: jciinsight-7-156087-s060.xlsx-SLR22-Hugo_Symbol
Caption: Supplemental data set 3
Genes (346): ACIN1 ADAMTS7 ADAR ADRA2B AFDN AHI1 AHNAK2 ALOX15B AMDHD1 ANGEL1 ANKRD18B ANKRD27 ANKRD36B ANKRD40CL AOC1 APBB1IP AR ARHGAP1 ARHGEF26 ARHGEF4 ARL9 ARMC9 ARSF ASCL5 ATMIN ATN1 ATP5F1B ATP8B4 ATXN2 BAIAP2L2 BCR BECN2 BRME1 BTN2A1 C10orf143 C1orf232 C2orf92 C4orf50 CABCOCO1 CALN1 CC2D2B CCDC66 CCDC73 CCDC92B CCM2L CD8B2 CDK17 CDKL2 CDNF CENPE CENPF CEP85 CFAP251 CGB7 CGNL1 CHD1 CHD8 CHIT1 CLCNKB CNOT4 CNR2 COCH COG3 COL4A6 CRMP1 CROCC2 CRYBG3 CRYZ CSDE1 CTAGE9 CUL7 DCAF15 DDRGK1 DENND4B DENND4C DEUP1 DLC1 DNAH11 DNAH17 DNAH6 DNAJC6 DNHD1 DOP1A DR1 DSPP DUSP5 DYNC2H1 EFCAB8 EFHD1 ENTPD6 ENTREP2 EPHX2 ERICH2 ERMARD EVC2 FAM90A1 FBN1 FBRSL1 FCGR2A FDFT1 FGA FLG FLOT2 FMNL1 FMNL2 FOXO3B FREM3 FRRS1L GARRE1 GFUS GJA9 GLIS1 GRAMD2B H2BC12L H4C1 HCLS1 HOXB1 HRNR HS3ST6 INTS1 ISCU ISG20L2 ITGB4 ITPR2 IVD JMJD1C JPH3 KAZN KBTBD12 KDM5A KDM6B KHK KIR2DS1 KLHDC7B KLHL33 KNDC1 KRT32 KRTAP1-3 KRTAP10-1 KRTAP10-7 KRTAP12-2 KRTAP13-3 KRTAP4-5 KRTAP5-7 KRTAP5-8 KRTAP9-1 LAMA4 LARS1 LCE4A LGI4 LILRB1 LONP1 LRGUK LRRC32 LRRK1 LRRTM3 LSG1 LURAP1L LYSMD4 MAGEB16 MAGI1 MALRD1 MAN2A1 MAN2C1 MAP2K3 MAP3K6 MAP3K9 MEP1B MFF MICAL2 MN1 MNS1 MNX1 MPP2 MROH2B MRPL30 MRS2 MTBP MUC12 MUC3A MUC4 MYG1 MYMX MYO7B NAA25 NANOGP8 NAV2 NBPF19 NCKAP5 NCOA3 NCOR2 NDUFV3 NEFH NKX1-1 NLRC5 NLRP6 NME8 NMRAL1 NNT NOP9 NOX3 NPIPB15 NUBP2 NUSAP1 OBSCN OCSTAMP OLAH OR11G2 OR2AJ1 OR51M1 OR52E5 OR5M8 OR5P2 OR6K2 OR8S1 OTOG PALLD PANO1 PBRM1 PCARE PCBP3 PCDH19 PCDHB2 PCDHB4 PGBD5 PHF2 PIGZ PIK3C3 PIWIL4 PLIN4 PMPCB PMS1 POMT1 POU6F1 POU6F2 PPFIBP1 PPP2R2B PRAC2 PRAMEF2 PREX2 PROS1 PRRC2C PRUNE2 PSG11 PTEN PTGES3 PTGFRN PTPRU RAD51AP2 RALGAPA2 RANBP3L RBMXL3 RECQL5 REP15 RNF212 RP1L1 RPAP3 RPL14 RPP25 RREB1 SARM1 SDF4 SDK1 SDR39U1 SDR42E1 SEPTIN2 SFPQ SGCD SGCE SHANK1 SHANK3 SIRPB1 SKIDA1 SLC22A31 SLC25A10 SLC29A3 SLC35G6 SLC6A1 SMAD6 SMIM41 SOAT2 SOHLH1 SOWAHC SPARC SPATA31H1 SPDYE5 SPEG SPIB SPTY2D1 STAT2 STK39 SUSD2 SV2A SVEP1 SYT7 SZT2 TAF3 TAF4 TANC1 TCERG1 TCF15 TDRD12 TECPR2 TMCO4 TMEM179 TMEM247 TRAPPC10 TRAPPC14 TRIM50 TRIM64C TRMT13 TRPV6 TSEN54 TSPYL1 TTN TUBAL3 TXLNB UGT1A7 UGT2B4 ULK4 USF3 USP9Y VHL WDR6 WDR81 ZBED3 ZBTB49 ZC3H3 ZFAT ZFC3H1 ZKSCAN3 ZNF138 ZNF18 ZNF181 ZNF283 ZNF316 ZNF607 ZNF723 ZNF768 ZNF773 ZNF8 ZNF888 ZNF91 ZNF98 ZSCAN10 ZSCAN5A

Column: jciinsight-7-156087-s060.xlsx-RCC4-Hugo_Symbol
Caption: Supplemental data set 3
Genes (353): ABCA12 ABCA9 ACP4 ACTBL2 ADAMTSL4 ADGB ADGRV1 AHCTF1 AKAP10 AKAP13 AKAP4 ANKRD2 ANKRD36B ANKRD50 ANPEP ANXA3 AOC1 APOB ARHGEF4 ARK2C ARMC2 ARMC9 ASCC3 ASCL1 ATP6V0E2 ATRIP ATXN1 ATXN2 BCR BECN2 BOP1 C1orf232 C2orf92 CABCOCO1 CASKIN1 CC2D2B CCDC180 CCDC40 CCDC66 CCDC92B CD8B2 CDCA7 CDKN1C CELSR3 CENPF CEP295 CFAP251 CFAP70 CHD2 CLCNKB CLEC18A CNR2 COCH COG3 COL4A6 CPEB3 CPLANE1 CPSF1 CRMP1 CROCC2 CRYBG3 CTNNA2 CUL7 CWC27 CYP26C1 DCAF10 DCAF8L1 DCLK2 DEUP1 DNAH17 DNAH9 DNHD1 DPH2 DPY19L1 DUSP21 DUSP28 DUSP5 ECD EFCAB8 EFS ENPEP ENTREP2 EP400 EPHB1 EPRS1 ERICH2 FADS6 FAM135B FAM171B FAM184B FAM90A1 FAN1 FAT2 FCGR2A FDFT1 FEN1 FGFRL1 FLG FMNL1 FMNL2 FOXO3B FRMD5 FRRS1L FUNDC2 GFUS GLIS1 GLOD4 GOLGA1 GOLGA6L2 GOLGA6L7 GRAMD2B GRIK5 GRIN3A GRWD1 GSTM5 H2BC12L HAPLN3 HDHD3 HEATR5A HERC1 HOOK3 HOXB1 HRCT1 HS3ST6 HTR1A IL19 INSR IP6K3 IRAK1 ISG20 ITIH3 ITIH6 IYD JPH3 KCNG2 KCNG4 KCNN1 KDM2B KDM5C KDM6B KDR KIF21A KIF2A KLHL33 KLHL38 KNDC1 KRT2 KRT3 KRT4 KRTAP10-7 KRTAP12-2 KRTAP4-5 KRTAP5-10 KRTAP5-7 KRTAP9-9 KXD1 LAMA4 LCE4A LGALS8 LGI4 LILRB1 LNPK LRCH3 LRRC19 LRRC74B LSG1 LURAP1L LYSMD4 MAGEB16 MAGI1 MALRD1 MAP3K13 MAP4K4 MC4R METTL3 MGAM2 MPP2 MPRIP MRM3 MROH2B MTIF3 MUC16 MUC3A MUC4 MUS81 MYBPC2 MYG1 MYH4 MYLK2 MYMX NADSYN1 NBPF19 NCOA3 NCOR2 NELL2 NFKBIB NHLH2 NKX1-1 NLRC5 NLRP14 NLRP6 NME8 NMRAL1 NOP9 NPIPB15 NRIP1 NUP133 OR11G2 OR4C16 OR51M1 OR52E5 OR52J3 OR5P2 OR8D4 PANO1 PAQR7 PAX5 PBRM1 PCDHA9 PCM1 PCNT PCNX4 PCSK2 PDAP1 PDGFRB PEX5 PICALM PIGQ PIWIL4 PKD1 PLEC PLIN4 PLPBP POLD3 POM121L2 POMP POU6F1 POU6F2 PPP2R2B PREX2 PRKAG3 PRKCE PRSS3 PRUNE2 PSD2 PSD3 PSG8 PTEN PTGES3 PTGFRN PTPRO PYDC5 RANBP3L RANBP9 RBL2 RBMXL3 RFX5 RNF17 RNF19B RNF212 RNF213 RP1L1 RPL14 RPS2 RUNX2 SARM1 SCN5A SCRN1 SDR39U1 SELL SETD4 SHROOM2 SIGLEC15 SKIDA1 SLC12A8 SLC15A4 SLC22A31 SLC25A10 SLC29A3 SLC35G4 SLIT1 SOAT2 SOHLH1 SPAG17 SPATA31F3 SPATA31H1 SPATS2L SPDYE5 SPEM3 SPIB STAT3 STK11IP STK33 STK39 SUPT20H SUSD2 SZT2 TAF3 TAF4 TANC1 TCF15 TDRD10 TDRP TFPT TIMM29 TMCO4 TMEM132B TMEM179 TMEM186 TMEM229A TMEM68 TNC TNN TNS4 TOM1L2 TRAIP TREM1 TRIM50 TRIP4 TRMT13 TRPV4 TRPV6 TTC34 TTN TUBB1 UBE3A UGT1A7 UGT2B7 UNC80 USF3 USP37 VHL WAPL WDFY4 ZBED3 ZBTB6 ZC3H3 ZKSCAN3 ZNF138 ZNF208 ZNF316 ZNF354B ZNF443 ZNF451 ZNF804A ZNF875 ZNF888 ZNF891 ZSCAN10 ZSCAN26 ZSCAN5A ZSWIM4 ZSWIM5

Column: jciinsight-7-156087-s060.xlsx-A498-Hugo_Symbol
Caption: Supplemental data set 3
Genes (371): AASDH ABCB1 ABCC12 ACP4 ADAMTS9 ADGRA3 ADGRF1 ADNP AHNAK2 ALMS1 AMOT ANK2 ANKRD2 ANKRD36B AOC1 AP4E1 ARHGEF26 ARHGEF4 ARHGEF6 ARID5B ARL9 ARMC9 ARNT ASB14 ASCL1 ASCL5 ASPN ASTN1 ATG16L1 ATP2C1 ATXN1 ATXN2 BCKDHB BECN2 BMS1 BTNL3 BTNL8 C16orf96 C1orf232 C2orf92 CABCOCO1 CAP2 CAPN15 CCDC180 CCDC40 CCDC66 CCDC7 CD83 CD8B2 CDCP2 CDH5 CDH6 CFAP251 CFAP74 CHD6 CHST5 CIT CLCNKB CMTR2 CNOT1 CNOT6 COCH COG3 COG4 COL6A6 CPSF1 CRMP1 CROCC2 CRYBG3 CSAG1 CSNK1A1 CST1 CUL3 CUL7 CXorf66 CYFIP1 DCAF6 DCAF8L2 DCLK2 DEUP1 DLC1 DLG1 DNAH11 DNAH14 DNAH17 DNAH7 DNAH9 DNHD1 DPYD DSPP DZIP1 EDEM3 EFCAB8 ENTPD6 ENTREP2 ERICH2 ERMP1 ERP27 ETS2 EXOC8 FAM90A1 FANCE FBLN1 FDFT1 FGFR2 FMNL1 FOXO3B FRMPD3 FRRS1L FSHR GFAP GFUS GLIS1 GOLGA6L2 GOLGA6L7 GPRC5B GRM8 GTF2E1 H2BC12L HABP2 HAP1 HCLS1 HCN2 HELQ HERC3 HOXB8 HPN HRCT1 HTT IFIT1 IFT25 IL1RAPL2 IMPA2 INSRR ISCU ITIH6 IZUMO1 KBTBD11 KCNMA1 KDM6B KIF15 KLF2 KLHDC10 KLHDC7B KLHL33 KLHL38 KNDC1 KRT2 KRT32 KRT4 KRTAP1-3 KRTAP10-1 KRTAP10-7 KRTAP4-5 KRTAP5-8 KRTAP9-1 KRTAP9-9 LAMA4 LARS1 LCE4A LFNG LHPP LILRB1 LOC101059915 LRBA LRTM3 LSG1 LYSMD4 MAFA MAGEB16 MAGEC1 MALRD1 MAP4K4 MASP1 MEGF10 MGA MICAL1 MMP24 MNX1 MPG MPP2 MRGPRX1 MROH7 MRPS34 MRTFB MTARC1 MUC3A MUC4 MYG1 MYMX MYO3A NANOGP8 NCOR2 NDN NEFH NEURL3 NKX1-1 NLRC5 NLRP1 NLRP6 NME8 NMRAL1 NOP9 NPIPB15 NPNT NUBP2 OBSCN OR10G4 OR2L2 OR2T35 OR2T6 OR51M1 OR52E5 OR5B12 OR5P2 OTOG PALLD PALM2AKAP2 PCDH12 PCDHA9 PCDHGA1 PCDHGA2 PCM1 PDYN PEAK3 PHF2 PHKG1 PIGQ PIGZ PIK3CB PIWIL4 PKHD1L1 PLBD2 PLEKHG4B PLIN4 PLPBP POLRMT POMT1 POU6F1 POU6F2 PPID PRAC2 PREX2 PRRT1B PSD3 PSG11 PTEN PTGFRN PTPRM PVALEF QRICH2 RANBP3L RARS2 RBFOX1 RBM5 RBMXL3 RCAN1 RCOR2 RDH8 REP15 REPS2 RFX7 RGS6 RNF212 RNF215 RP1L1 RPA1 RPL14 RPL21 RPL3 RPLP1 RSPH6A SARM1 SAT2 SBNO2 SCN7A SDK1 SDR39U1 SEMA3A SETD2 SETDB1 SFMBT1 SKIDA1 SLC22A31 SLC27A5 SLC29A3 SLC35G6 SLC38A7 SLC6A17 SLC71A1 SLC7A2 SLC7A5 SMARCA2 SMARCA4 SNAP47 SOHLH1 SORD SPARC SPATA31H1 SPIB SPRTN SPTBN4 SRGAP3 SSTR1 STAG3 STK39 SUPT20HL1 SUSD2 SYNGR4 SYNPO2 SZT2 TAF3 TAF4 TAF6 TANC1 TARS2 TBC1D1 TCF12 TCF15 TCIRG1 TEKTIP1 TG TMCO4 TMEM179 TMEM67 TMPRSS2 TMPRSS7 TNK2 TOB1 TPD52L3 TPSB2 TRIM50 TRMT13 TRPM1 TRPV6 TRRAP TSPYL1 TTN TWIST1 TWNK TXNDC2 TXNRD2 UBQLN4 UGT1A7 UNC13D VHL WDFY2 ZBTB32 ZC3H11B ZC3H3 ZC3H6 ZCCHC2 ZDHHC19 ZFAND4 ZNF138 ZNF316 ZNF33B ZNF443 ZNF468 ZNF479 ZNF484 ZNF534 ZNF544 ZNF560 ZNF638 ZNF723 ZNF74 ZNF804B ZNF91 ZSCAN10 ZSCAN5A

Column: jciinsight-7-156087-s060.xlsx-769P-Hugo_Symbol
Caption: Supplemental data set 3
Genes (199): ABCA3 ABCC10 ACACA ACADVL ACTB ADGRL2 ADRM1 AJM1 ALDH3A2 ANKRD33 ARHGEF35 BAP1 BBS9 BLTP1 C8orf58 CACNA1H CASKIN1 CCDC137 CCDC27 CCNT1 CCT7 CD164 CEBPD CENPE CEP135 CEP152 CEP170B CLCA4 CLCN7 CLPP COL1A1 CSMD3 CSNK1A1L CTNND2 CTRB1 CYP4Z1 DCDC2 DDX10 DEAF1 DGKG DHX8 DIS3L DLD DNAH10 DNAH6 DPY19L4 DSCAM DUSP7 EFCC1 EIF3C EIF4G1 ELAPOR2 ENAH EPAS1 EPO ERC1 FAM186A FANCM FBXO4 FOLH1 FXR1 GGA3 GPCPD1 GPRIN3 GRID2IP GTF2IRD1 HECTD2 HERC3 HERC4 HERC6 HEXB IFIH1 INTS13 IRX2 IWS1 JARID2 KCNH8 KIF5B KRT71 LPAR3 LRRC37B LRRC39 LY6H LYRM4 MAFF MAGED2 MAGEF1 MAP3K8 MBTPS1 MN1 MPP3 MRPS11 MTX1 MUC16 MUC4 MYO1F NCK1 NEK10 NID1 NLRP5 NOTCH4 NT5DC1 NUMA1 NYAP1 OBSL1 OIT3 ONECUT3 OR52J3 OR6N1 PARP12 PCARE PCDHB3 PEX16 PGLYRP3 PGR PIGW PKD1 PLCH2 POGLUT3 POLD2 PPIL2 PPL PRG4 PRSS8 RAB3GAP1 RASAL1 RBM23 REM1 RFC1 RGMB RIMBP3 SACS SBNO2 SDK2 SELENBP1 SEMA3E SETD1B SIPA1L1 SLC17A1 SLC22A2 SLC26A7 SLC29A4 SLC38A4 SLC4A8 SLC9B2 SLITRK6 SMTNL1 SNAPC5 SORCS3 SPATA31A6 SPATA31D1 SPEG SPMIP3 SPRYD4 SRCAP SRP72 STEAP3 STXBP4 SUV39H1 SYVN1 TAF1 TCIRG1 TCOF1 TFAP2C THOP1 TMED1 TMEM187 TNRC18 TPBG TRAK1 TRIM65 TSC2 TXNRD2 UTRN VCAN VHL VSX1 WBP1L WDR70 WFIKKN1 YIPF3 ZFP2 ZFP36 ZMYM5 ZMYM6 ZNF157 ZNF248 ZNF284 ZNF292 ZNF335 ZNF439 ZNF479 ZNF570 ZNF649 ZNF667 ZNF7 ZNF827 ZNF865 ZYG11A
